Paper: PMC11702424
Source: Rummagene, which extracts columns of genes from supplementary tables. Genes are given as human symbols even where the study used another organism, and not in the table's order.

Column: CTM2-15-e70156-s006.xlsx-Table_S4-Table_S4_The_PFS_related_genes_of_the_protective_microbiota_cluster
Genes (200): GREM2 B4GALNT3 LNP1 KIAA1671 DESI2 LEFTY1 PATZ1 MAP2 SIPA1L3 RGS9BP ASTE1 FCSK FAM3D COL9A1 ZBTB18 PHKG1 FAM3B SUSD4 OTUD7B SMARCD2 PNKD ADI1 THNSL2 PLA2G4A ZNF703 UNKL GNAZ HOXA3 MTMR12 ZNF181 DCAF11 HOXA1 PITHD1 SORBS2 TULP4 TSPYL5 OTUD3 RAB40B SLC14A2 LIPT1 MLXIPL NOVA1 TMEM168 NFRKB HEY2 STARD7 SLC16A13 TP53INP1 RYK NLRX1 IL17D PPP4R3A H2BC9 SYNE2 SENP2 FGF18 RAB4A MFAP3L HOXA4 PCDHGB5 AUTS2 POU2F3 CYP4A11 RPS23 ODC1 ZNF546 USP13 SLC12A2 DRC11 RIMKLA ZNF142 PTK2 KCTD15 MROH2A BCR KRT32 DPY19L3 RGS6 SOSTDC1 SH3BGRL2 MYH11 USP54 SHROOM2 CTDSP1 BMP7 RASL11A HIRA ZDHHC14 NSA2 PHKB HEPACAM ARVCF RACK1 SLCO3A1 FZD7 RBMXL1 AFDN SLC25A33 NAXD NR5A1 ALDH4A1 ANKFY1 NPLOC4 KBTBD6 MAP7 ATF7IP2 LRRC75B AJUBA SEPTIN5 BCO1 SLC30A3 TAFA4 WDR45B RTL10 GCNT2 INSYN1 C11orf52 PEF1 MAP3K21 URB1 GGT6 SLC11A2 HTRA4 URGCP ACSS1 DPYSL3 CDK13 FHDC1 NFIB RPS14 HOXA6 ZNF507 PLEKHH3 SSBP3 PPP6R2 EPS8 ZNF711 ME2 NRF1 EVPL ZNF727 CCDC121 NDUFAF1 ZNF618 TNRC18 CNOT4 RBM11 ZNF496 SAMD4B FOXJ3 TUBGCP2 USP51 CKB ACTN4 GPR82 THAP4 TINCR GPBP1L1 LRIG1 GLRX5 KMT5A TFCP2 ZNF566 ZDHHC2 CHODL ACER2 SIGLEC7 ZNF821 GALNT12 SMO ARID1B AGAP4 ATPAF1 ZNF670 UXS1 SCIN DAAM1 C1orf198 ATG4B ST3GAL3 LRRC8B AIFM3 ZBTB44 TCEA3 NUPR2 LRATD2 ANKRD62 PPARA PLXNA2 ZSCAN31 CAMK2G IFT70A EXPH5 MID1 LIPT2 SEC14L5 SLC25A25 SBSPON AKR1C3 SLC52A3

Column: CTM2-15-e70156-s006.xlsx-Tabke_S5-Table_S5_The_OS_related_genes_of_the_harmful_microbiota_cluster
Genes (144): MYPN KLRC3 PNRC1 GPR132 CR2 RPL14 OR2AT4 TNFAIP8 FAM9A RAC2 GCKR VAV3 TMEM247 ARMH1 RUBCNL BCL2A1 DNAJC15 FNDC4 SH2B2 SLC6A17 GATA3 BBS1 RPS18 CD3D IFNG PLEK H4C13 AHSP PRDM8 DNER CD7 CXCL8 NKG7 CETP PAPPA RNF222 MEIOSIN FSIP1 RPL29 CD96 CCDC70 RBKS LGALS13 PTPN7 KIR2DL4 RAB33A LILRB2 IL2RB ICOS OR6S1 CENPB IL24 PAK3 TAGAP IL22 TPBGL TMSB10 LIMD2 GIMD1 AIG1 NFKB2 GZMA RAB42 PRR20B CGA CXCR5 UGT2B7 METTL22 CRYBA1 CST7 APOL2 KCNH4 OSM LCK NCR3 SIRPG FXYD2 ADGRG3 LTA GRAMD1B CD28 SLA2 SERPINB4 PRR20C OR1I1 SH2D2A MXD1 PTGS1 TUBB3 PLIN3 FXYD5 SRGN G6PC1 SLC6A19 C20orf141 FCGR3B OR10J1 TTC24 SAMSN1 PSG5 FAM9B RGS2 PRR20A GYS2 CEACAM3 TRAT1 MDGA2 IMPDH2 IL21R SPIC KRT73 KCNH5 FMNL1 SLC25A37 RHOH PVRIG IL2RG RGL4 TCL1B CLMP CLEC4D PRSS56 PLXNB2 PDCD1 KYNU IFITM2 AKAP12 RP1L1 WIPF1 FIBCD1 PPP6R2 ERO1A PADI4 TMIGD2 CORO1A FYB1 H4C12 PRR20D RNASET2 ANK1 DEFB129 PDE10A SELL PRR20E

Column: CTM2-15-e70156-s006.xlsx-Table_S6-Table_S6_The_PFS_related_genes_of_the_harmful_microbiota_cluster
Genes (129): RAB42 GREB1L FAM9B MEIOSIN LCP2 TUBB3 PRTN3 IL2RG CXCR4 CXCL8 RHOG RHOH FYB1 C20orf141 PLEK CDH16 LDHA DNAJC1 OR2AT4 IQSEC2 PAPPA RAB33A WIPF1 PLIN3 RNF149 CD7 FCAR FNDC4 UGT2B7 FAU MLXIP HES7 TNFAIP8 FMNL1 DDIT4 PTPN7 TMIGD2 CRYBG3 KYNU IL22 H3C7 MDGA2 RNF185 MXD1 RBKS IMPDH2 CDH4 SAMSN1 SLC25A37 KCNH5 RPL39 SIRPG HAVCR1 OSM SLC6A17 PDE10A SRGN ERO1A SERPINB4 IGBP1 CMTM2 RUBCNL CDCP1 CGA CD53 IFITM2 UBA52 CNDP2 TECTB SERPINB8 GCKR CD28 TMSB10 RPL19 COX6B2 PPP6R2 CEACAM3 GRAMD1B RPL29 C5AR1 PORCN GYS2 NFKB2 GNA15 AQP9 FXYD2 RPS18 SH2B2 RGS2 PTGS1 PAK3 BCL2A1 UTP14A H4C12 FSIP1 RNASET2 ANK1 ETV3L RPL14 DNAJC15 PRDM8 PSG5 URB1 GZMA FAM25A RGL4 PRSS56 RYK CCDC70 CASP14 R3HDM4 INHA LTB GPR132 G6PC1 FCGR3B RPL28 DNER MBOAT7 TPBGL PKHD1 ANGPTL4 MYO1E EVA1C FFAR2 PNRC1 RAB31 GNG12 LIPK
